Paper: PMC11793050
Gene lists read by software from the paper's tables and supplementary files (Rummagene). Names were converted to human gene symbols, whatever the organism studied; row order is not kept.

Column: CG-26-1-36.nxml-Table_1-Gene
Genes (8): ACSL1, DNAJB7, DNAJC22, DNAJC28, FITM2, FNDC5, HSF5, HSPB6
